Paper: PMC5516853 (part 1 of 9)
Gene lists read by software from the paper's tables and supplementary files (Rummagene). Names were converted to human gene symbols, whatever the organism studied; row order is not kept.

Column: npjsba20161-s3.xls-Sheet1-Unnamed_1
Caption: The feature-selected genes that switch activity between groups at each transition are listed in **Supplementary Table S2**  Click here for additional data file
Genes (2430): A2M A4GNT AASS ABAT ABCA4 ABCC1 ABCC8 ABCG1 ABHD11 ABHD13 ABHD2 ABI2 ABI3 ABLIM2 ABO ACAP1 ACBD5 ACKR1 ACKR3 ACOXL ACRBP ACSBG1 ACTA2 ACTB ACTG1 ACTG2 ACTL6B ACVR2A ACYP1 ADAM10 ADAM17 ADAM22 ADAM32 ADAMTS18 ADAMTS2 ADAMTS20 ADAMTS3 ADAMTS6 ADAMTS9 ADAMTSL2 ADCY8 ADD2 ADGRB3 ADGRG1 ADGRG2 ADGRG6 ADGRL3 ADK ADM ADPRH ADSS2 AFAP1L2 AFF2 AFF3 AFP AGPAT2 AHDC1 AHNAK AIFM1 AJAP1 AK4 AKR1A1 AKR7L ALDH1A1 ALDH1A2 ALDH1A3 ALDH3A2 ALDH4A1 ALDOA ALG1 ALKAL1 ALPG ALPK2 ALYREF AMD1 AMER2 AMHR2 AMOT AMPH AMY2A ANGPT1 ANGPT2 ANGPTL4 ANK3 ANKRD1 ANKRD13B ANKRD13D ANKRD17 ANKRD36B ANKRD9 ANKS6 ANO3 ANO9 ANOS1 ANTXR1 ANTXR2 ANXA1 ANXA2 ANXA2R ANXA3 AOX1 AP1S1 AP1S3 AP3B2 AP3S1 APBB2 APC2 APIP APLNR APLP1 APOA1 APOA2 APOB APOBEC2 APOBEC3B APOBEC3G APOBEC3H APOF APOLD1 APOM APP AQP1 ARC ARF4 ARFGEF3 ARHGAP15 ARHGAP22 ARHGAP23 ARHGAP24 ARHGAP35 ARHGAP9 ARHGDIB ARHGEF1 ARHGEF17 ARHGEF5 ARID4B ARID5B ARK2C ARL3 ARL4A ARL4C ARL4D ARL5A ARMC8 ARMCX4 ARMCX6 ARPC2 ARRB1 ARSB ARSL ART5 ARX ASB3 ASB5 ASCL1 ASIC1 ASPHD1 ASPSCR1 ASTN1 ASTN2 ATAD3B ATG4D ATOH8 ATP1A2 ATP1B3 ATP23 ATP2A2 ATP2C1 ATP5MC1 ATP5MC2 ATP5ME ATP5PB ATP6V1B1 ATP6V1C1 ATP6V1C2 ATP8B4 AZIN1 B3GNT2 B4GALT6 BAALC BACH2 BAD BAG2 BANF1 BARHL1 BATF3 BBS12 BBS9 BCAM BCCIP BCHE BCL10 BCL11A BCL2 BCL2L1 BCL2L12 BCL3 BCL6 BCL7B BCO1 BCORL1 BCR BDKRB2 BDNF BEND4 BEST2 BEX1 BFSP1 BHLHE22 BIRC2 BMAL1 BMF BMP2 BMP4 BMP5 BMP6 BMP7 BOC BRAF BRSK2 BRWD1 BTBD1 BTN3A1 C1QL4 C1QTNF5 C1S C5 C7 CA4 CABP7 CABYR CACNA1C CACNA1E CACNA1G CACNB4 CACNG7 CACYBP CADM1 CADM2 CALB1 CALB2 CALCR CALD1 CAMK1G CAMK2B CAMK2D CAMK2N1 CAPG CAPN9 CAPS CARD11 CARMIL2 CASP6 CASP9 CAST CAV1 CAV2 CBFA2T3 CBLC CBR1 CBR3 CBX4 CBX8 CCDC134 CCDC191 CCDC60 CCDC81 CCDC82 CCDC88B CCDC92 CCL25 CCL26 CCNC CCNDBP1 CCNG2 CCNO CCNYL1 CCR3 CCR7 CCT6A CCT7 CD151 CD164L2 CD1D CD24 CD248 CD276 CD2AP CD36 CD44 CD47 CD52 CD59 CD82 CD9 CDA CDC14A CDC14B CDC14C CDC25A CDC42EP5 CDC42SE2 CDCP1 CDH1 CDH10 CDH11 CDH12 CDH13 CDH18 CDH23 CDH3 CDH5 CDH6 CDHR1 CDK10 CDK11A CDK11B CDK2 CDK3 CDK5R2 CDK5RAP2 CDK8 CDKN1A CDKN2B CDKN2D CDON CDX1 CDX2 CEACAM1 CECR2 CELF3 CELF5 CEP112 CEP120 CEP126 CER1 CERT1 CFAP251 CFAP74 CFLAR CHAC1 CHAC2 CHD5 CHDH CHGA CHMP2A CHMP6 CHODL CHRD CHRM3 CHST13 CHST4 CHST8 CHST9 CIDEC CITED2 CKAP5 CKM CKMT1A CLASP2 CLDN1 CLDN10 CLDN18 CLDN5 CLDN7 CLEC2D CLEC3A CLIC6 CLIP3 CLK1 CLK3 CLMP CLSTN1 CLSTN2 CNIH3 CNMD CNN2 CNNM2 CNOT9 CNP CNPY3 CNR1 CNTFR CNTN1 CNTN2 CNTN3 CNTN6 CNTNAP3 COBL COG5 COG8 COL11A1 COL13A1 COL16A1 COL1A1 COL21A1 COL22A1 COL23A1 COL27A1 COL28A1 COL2A1 COL3A1 COL4A6 COL5A1 COL5A2 COL6A2 COL6A3 COL9A2 COLEC12 COLGALT2 COLQ COMMD3 COQ6 CORO2A COX11 COXFA4L2 CPAMD8 CPE CPEB1 CPM CPNE4 CPT1A CPXM2 CPZ CR2 CRABP2 CRACD CRB2 CRB3 CREB5 CRIP2 CRIP3 CRK CROT CRTAC1 CRTAP CRX CRYAB CRYBB1 CRYM CSGALNACT2 CSMD1 CSNK1A1 CSRNP3 CTAGE6 CTBP1 CTCFL CTH CTNNA2 CTNNB1 CTSC CTSL CTTNBP2NL CUEDC1 CUL4B CUTA CUX1 CUZD1 CWF19L1 CX3CL1 CXCL12 CXCL14 CXCR4 CXXC4 CYB5R2 CYP1B1 CYP26A1 CYP26B1 CYP2C8 CYP2J2 CYP2S1 CYP46A1 DACH1 DACT3 DALRD3 DAPK1 DAZAP1 DAZL DBN1 DBR1 DCAF6 DCDC1 DCLK1 DCLK2 DCN DCT DCTN3 DCX DDB1 DDIT4 DDN DDR2 DDX19B DDX31 DDX3X DDX47 DDX6 DEF6 DEGS1 DENND2A DENND6B DEPDC1B DEPDC7 DEPTOR DFFA DHODH DHRS12 DHRS4 DHRS4L2 DHX37 DHX9 DIABLO DIAPH2 DIO1 DIO2 DIO3 DISP3 DKK1 DKK4 DLC1 DLG2 DLG3 DLGAP3 DLK1 DLK2 DLL1 DLL3 DLX1 DLX3 DLX5 DMBX1 DMD DMRT3 DMRTA2 DMTN DMXL2 DNAH1 DNAH2 DNAI7 DNAJB12 DNAJB14 DNAJC11 DNAJC12 DNAJC15 DNAJC3 DNALI1 DNER DNHD1 DNMT3B DOCK10 DOCK5 DOK6 DONSON DOP1B DOT1L DPAGT1 DPH2 DPP7 DPPA3 DPPA4 DPYSL4 DRC10 DRC2 DRD2 DRD3 DRD4 DSEL DSG2 DTNA DTNBP1 DTWD2 DTX2 DTYMK DUSP10 DUSP15 DUSP22 DUSP4 DUSP5 DUSP6 DUSP8 DVL1 DYNC1I1 DYNC2LI1 DYNLRB2 DYRK1A DYSF EAF2 EBAG9 EBF1 EBF3 EBI3 ECD ECE1 ECEL1 ECHDC2 ECT2 EDIL3 EDN1 EDNRA EDNRB EFCAB3 EFNB1 EFNB2 EFNB3 EGFLAM EGR2 EHMT1 EI24 EID3 EIF4E3 ELAVL1 ELAVL3 ELAVL4 ELFN2 ELL3 ELMO2 ELMOD1 ELOVL2 ELOVL7 EMB EMID1 EMILIN1 EMILIN2 EMP1 EMX2 EN1 EN2 ENC1 ENDOD1 ENG ENPP1 ENPP2 ENPP5 ENSA EOMES EPB41 EPB41L4B EPCAM EPHA1 EPHA3 EPHA4 EPHB1 EPHB2 EPHB3 EPHX1 EPHX3 EPO EPS8 ERBB3 ERCC1 ERGIC1 ESPN ESRP1 ESRRG ETFB ETNK1 ETNPPL ETV4 EXOG EYA1 EYA2 EYA4 F10 F2 F2RL1 F2RL2 FABP6 FABP7 FAF1 FAHD2A FAM107A FAM120B FAM124B FAM135A FAM156A FAM24B FAM53B FAM81A FAM86B1 FAM89A FANCA FANCD2 FANK1 FAR2 FARP2 FASTK FASTKD4 FBLIM1 FBLN2 FBN2 FBP1 FBRS FBXO7 FCRLB FDX1 FEN1 FEZ1 FEZF1 FEZF2 FGA FGB FGD4 FGD5 FGD6 FGF17 FGF18 FGF2 FGF3 FGF9 FGFBP3 FHOD3 FIBCD1 FILIP1 FILIP1L FJX1 FLI1 FLRT3 FLT1 FLVCR1 FLYWCH1 FMN2 FMO4 FMOD FN1 FNDC5 FOLR1 FOSB FOSL1 FOXA1 FOXB2 FOXC1 FOXC2 FOXD1 FOXD3 FOXF1 FOXF2 FOXH1 FOXJ1 FOXN4 FOXO1 FOXP4 FOXS1 FREM1 FRMD3 FRMD4A FRMD5 FRZB FSBP FSHR FSIP1 FTCD FUT1 FUT2 FXN FXYD6 FYN FYTTD1 FZD1 FZD10 FZD3 FZR1 GAB2 GABBR2 GABPA GABRA1 GABRA5 GABRB3 GADD45G GAL GALE GALNT6 GAP43 GAR1 GARIN1B GARNL3 GAS1 GAS2 GAS2L3 GATA3 GATA4 GATA5 GATA6 GBP4 GBX2 GCH1 GDF10 GDF15 GDF3 GFM2 GGT1 GGTLC1 GIGYF1 GIMAP2 GJA4 GJC2 GLB1L3 GLDN GLI3 GLIPR1 GLIPR1L1 GLRB GLS2 GLT6D1 GLT8D1 GLYATL2 GMFG GMPPA GMPR GNA12 GNAT1 GNAZ GNG10 GNG11 GNG8 GNPTAB GOLGA7 GPA33 GPAT3 GPC3 GPD2 GPER1 GPM6A GPM6B GPNMB GPR137C GPR153 GPR160 GPR161 GPR162 GPR176 GPR20 GPR37 GPR87 GPRASP1 GPRC5C GPRIN2 GRB2 GRB7 GREB1 GREB1L GREM1 GRHL2 GRIK1 GRIN2C GRIN3B GRM3 GRM4 GRP GRPR GSC GSTA4 GSTM1 GSTM3 GSTM4 GSTO1 GTF2H2 GTF3C4 GUCY1A1 GULP1 GYPB GYPE H1-1 H1-3 H1-4 H1-5 H2AC11 H2AC12 H2AC13 H2AC7 H2AC8 H2BC11 H2BC14 H2BC15 H2BC17 H3C14 H3C6 H4C1 H4C2 H4C6 HABP2 HAND1 HAPLN1 HAPLN3 HAS2 HAS3 HAT1 HAVCR2 HBA1 HBE1 HCLS1 HDAC9 HDC HERC5 HERC6 HERPUD2 HES3 HES4 HES5 HEY1 HFM1 HGFAC HGSNAT HHAT HHLA1 HHLA2 HIF1A HIPK2 HLA-C HLA-DQA1 HLA-DRB3 HLA-DRB4 HLA-F HM13 HMBS HMGN2 HMX2 HNF1B HNMT HNRNPA1 HNRNPA3 HNRNPK HNRNPM HOOK1 HOXA10 HOXA2 HOXA3 HOXA4 HOXA5 HOXA9 HOXB2 HOXB3 HOXB4 HOXB5 HOXB7 HOXB8 HOXB9 HOXC4 HOXC6 HOXC8 HOXC9 HOXD1 HOXD3 HOXD4 HPCAL4 HPD HPDL HPN HPS3 HPSE HRK HS3ST1 HSD11B2 HSD17B11 HSD17B2 HSF1 HSPB8 HSPBP1 HSPD1 HTATIP2 HTR2A HTR2C HTR3A HTR7 HYCC1 HYDIN HYOU1 ICA1L ICAM2 ICAM3 ICAM5 ICOSLG ID1 ID4 IDH1 IDO1 IDO2 IER3 IER5L IFI16 IFI6 IFIT2 IFITM1 IFNLR1 IFT22 IFT81 IFT88 IGDCC3 IGF2 IGFBP5 IGFBP6 IGFBP7 IGSF1 IGSF11 IGSF21 IGSF8 IL11RA IL12RB2 IL16 IL17D IL1A IL23A IL32 ILF3 INCA1 ING4 ING5 INMT INO80 INPP5B INSIG1 INSM1 INSM2 IP6K3 IPO7 IPPK IQCB1 IQCK IQCN IQSEC2 IRF6 IRX3 IRX5 IRX6 ISL1 ISLR ISLR2 ISY1 ITGA3 ITGA5 ITGA8 ITGA9 ITGAM ITGB1 ITGB5 ITLN2 ITM2A ITPR2 ITPRID2 ITSN1 JADE2 JAG1 JAK1 JAM2 JMJD1C JOSD2 JPH1 JPH2 JSRP1 JUP KANK4 KAT2B KATNAL2 KBTBD8 KCMF1 KCNB1 KCNC4 KCND2 KCNF1 KCNG1 KCNG3 KCNH3 KCNIP1 KCNIP3 KCNJ13 KCNJ2 KCNJ4 KCNK1 KCNK10 KCNK13 KCNK4 KCNK6 KCNN2 KCNN3 KCNQ2 KCNS1 KCTD11 KCTD21 KCTD7 KCTD8 KDM1B KDM4C KDM5C KDR KHDRBS2 KHK KIAA0319L KIAA1328 KIF12 KIF19 KIF23 KIF5C KIRREL1 KITLG KLF12 KLF2 KLF4 KLF5 KLHDC1 KLHDC8A KLHDC8B KLHL14 KLHL29 KLHL4 KLHL7 KLKB1 KMT2C KMT5B KPNA2 KRABD2 KREMEN2 KRT17 KRT18 KRTCAP3 KYNU L1CAM L1TD1 L3MBTL1 LACTB LAD1 LAMC2 LAMTOR5 LARGE2 LARP1B LAYN LCK LCN15 LCP1 LDHD LEF1 LEFTY2 LEMD1 LFNG LGALS12 LGALS7 LGI1 LHFPL6 LHX1 LHX2 LHX4 LHX5 LHX6 LIF LIG3 LIMK2 LIN52 LIN7A LIN7C LINGO2 LIPG LIPT1 LIX1 LMLN LMO1 LMO2 LMO3 LMX1A LOC728392 LOX LOXL1 LPAR3 LPL LRAT LRBA LRFN5 LRIG3 LRP1B LRP2 LRRC1 LRRC2 LRRC23 LRRC32 LRRC40 LRRC4C LRRC8B LRRC8E LRRCC1 LRRN3 LSM12 LSS LTBR LUM LUZP2 LY6G6D LY6H LYL1 LYPD1 LYPLA2 LYSMD2 LYST MAB21L2 MAD2L1BP MAEA MAF MAFB MAGED2 MAGI2 MAK MAL2 MAMDC2 MAML1 MAN1A1 MAN2A2 MANEA MANEAL MAP1LC3C MAP2 MAP2K6 MAP3K13 MAP3K20 MAP3K3 MAP3K5 MAP4K3 MAP6 MAP7 MAPK10 MAPK15 MAPK4 MAPKAP1 MAPRE3 MARK2 MARVELD2 MARVELD3 MAT2B MATCAP2 MATK MATN2 MATN3 MBD5 MBNL2 MBNL3 MBOAT1 MBP MBTPS1 MCC MCCC2 MCL1 MCM7 MCOLN2 MCOLN3 MCRS1 MCTP1 MDFIC MDGA1 MDK MDN1 ME3 MECOM MECR MED22 MED27 MED8 MEF2C MEGF10 MEIG1 MEIS1 MEIS2 MEIS3 MEOX1 MESP1 MEST MET MFAP2 MFAP3L MFNG MGAT4B MGAT4C MGST1 MIA2 MIA3 MICALL2 MICB MIIP MINAR1 MINK1 MITF MIXL1 MKX MME MMP14 MMP2 MMP24 MMP9 MMRN1 MNX1 MOB3A MOBP MOCOS MOCS2 MORC3 MORC4 MORN1 MPL MPP1 MPRIP MPV17L MPZ MPZL2 MRC2 MREG MRGPRF MRPL11 MRPL35 MRPL45 MRPS12 MRS2 MSMO1 MSRB3 MSX1 MSX2 MT1G MT1M MT1X MTARC2 MTCH2 MTCL1 MTHFSD MTMR11 MTMR12 MTMR3 MTRF1L MTSS1 MTTP MTX1 MUC1 MUSTN1 MVB12B MVP MXD1 MXD4 MXRA5 MXRA7 MYBBP1A MYBPC1 MYBPHL MYC MYL10 MYL4 MYL7 MYL9 MYO16 MYO19 MYO3B MYO6 MYOF MYOM1 MYORG MYOZ3 MYRIP MYT1 NAALAD2 NACA NACC1 NAE1 NAMPT NANOS1 NANOS3 NAP1L2 NAT1 NAV1 NAV3 NBPF9 NCALD NCAM1 NCAPH2 NCKAP5 NCOA6 NDP NDRG1 NDST4 NDUFAF7 NDUFV3 NECAB1 NECAB2 NEDD1 NEDD9 NEFM NELL1 NEURL2 NEUROG2 NFATC3 NFATC4 NFE2L3 NFKBIB NFRKB NFX1 NGFR NGRN NHLH1 NIBAN1 NID2 NIN NKD1 NKX3-1 NKX3-2 NKX6-2 NLGN3 NLGN4X NLN NLRP12 NLRP7 NME1 NME5 NMNAT1 NMRK2 NOC4L NOCT NODAL NOG NOL6 NOM1 NOMO1 NOMO3 NOX4 NPAS3 NPEPPS NPFFR2 NPM3 NPNT NPPA NPPB NPTX1 NR0B1 NR2E1 NR2F1 NR2F2 NR3C1 NR5A2 NRCAM NRG1 NRP1 NRSN1 NRXN2 NRXN3 NSD3 NSF NSG2 NTF3 NTN4 NTNG2 NTRK2 NTS NUCLEOLIN NUDT10 NUDT15 NUP35 NUP43 NUP50 NUP98 NUTM1 NXF2 NXPE3 NXPH4 NYX OAF OAT OCA2 ODAD4 ODAM ODF2 OGDHL OGG1 OLA1 OLFM3 OLFML2B OLFML3 OLIG1 OLIG3 OPCML OPN3 OPRL1 OR10G3 OR52A1 OR5AP2 OR5H14 ORC5 ORC6 ORM2 OSBPL10 OSTF1 OTOF OTUD6A OTUD6B OTX1 OVGP1 OVOL2 P2RX5 P4HA1 PABIR3 PABPC3 PACS1 PACSIN1 PADI3 PAGE4 PAGE5 PAK2 PAK3 PALLD PALM PALM2AKAP2 PAMR1 PAPLN PAPPA PAPSS2 PARM1 PARP10 PARP12 PARP14 PARP9 PATJ PATZ1 PAX3 PAX6 PAX8 PBX4 PBXIP1 PCBD1 PCBP3 PCBP4 PCDH1 PCDH10 PCDH17 PCDH19 PCDH20 PCDH7 PCDH8 PCDH9 PCDHAC2 PCDHB12 PCDHB2 PCDHB4 PCGF6 PCK2 PCNA PCP4 PDCD10 PDE1A PDE7A PDE8B PDF PDGFB PDGFC PDGFD PDGFRA PDGFRB PDIA3 PDIA6 PDLIM2 PDLIM3 PDLIM5 PDPK1 PDYN PDZD2 PDZRN4 PEDS1-UBE2V1 PEMT PFKFB4 PFN1 PFN2 PGF PGGT1B PGM5 PHACTR1 PHACTR3 PHC1 PHF1 PHF19 PHF20L1 PHF7 PHKB PHKG1 PHLDA1 PHLDA2 PHLDB2 PHLDB3 PICALM PIGO PIGW PIK3C2A PIK3CB PIK3R3 PIM2 PIM3 PINX1 PIP5K1B PITX1 PKNOX2 PLA2G12B PLA2G4C PLA2G7 PLAAT3 PLAAT4 PLAGL1 PLCB3 PLCE1 PLEKHA3 PLEKHA6 PLEKHA7 PLEKHB1 PLEKHB2 PLEKHF1 PLEKHF2 PLEKHG1 PLEKHG6 PLK2 PLK3 PLLP PLPP1 PLPP2 PLS1 PLS3 PLSCR1 PLSCR4 PLTP PLVAP PLXNA2 PMAIP1 PMEPA1 PML PMP22 PNCK PNMA2 PNPLA7 PNRC2 POLK POLN POLR1A POLR3G POMC POTEM POU3F1 POU3F2 POU4F1 POU4F2 POU5F1 POU5F1B PPARGC1A PPEF1 PPFIA4 PPFIBP1 PPHLN1 PPIA PPIE PPIF PPIL6 PPL PPM1A PPM1K PPM1L PPP1R14C PPP1R16B PPP1R1B PPP1R3B PPP1R3E PPP2CB PPP2R1B PPP2R2C PPP2R2D PPP2R3B PPP4R2 PPP4R4 PPT2 PPY PRCC PRDM1 PRDM14 PRDM5 PRDM8 PRIM2 PRIMPOL PRKAR1B PRKAR2A PRKCB PRKCE PRKCG PRKCH PRKDC PRMT8 PRNP PROC PROP1 PROS1 PRPF40A PRPF40B PRPF6 PRPH PRPS1L1 PRR13 PRR14 PRR3 PRRT2 PRRX1 PRRX2 PRSS1 PRSS2 PRSS23 PRSS3 PRSS8 PRTG PRUNE2 PSEN1 PSIP1 PSMA1 PSMB8 PSMC1 PSMC4 PSORS1C2 PTAFR PTCHD1 PTGER4 PTGFRN PTGR3 PTGS1 PTN PTPN6 PTPRJ PTPRM PTPRN PTPRN2 PTPRO PTPRT PTPRZ1 PTX3 PVALB PWWP3B PYCARD PYGO1 QKI QSOX1 RAB13 RAB17 RAB25 RAB32 RAB33A RAB36 RAB3D RAB40A RAB6B RAB9B RABGAP1L RAC2 RAD51 RAD51B RAE1 RAI1 RAP1A RAPGEF3 RAPGEF4 RAPH1 RARB RARRES2 RASA2 RASAL2 RASGEF1A RASGRP1 RASGRP3 RASSF1 RAX RB1 RBBP9 RBFOX1 RBM12 RBM20 RBM24 RBM4 RBMS1 RBPJ RBPMS RCC1L RCHY1 RDH16 RECQL RELA RELN REM2 REST RET RFC2 RFC3 RFNG RFTN1 RFTN2 RFX2 RFX4 RGCC RGL1 RGPD4 RGS1 RGS13 RGS20 RGS4 RGS5 RGS7 RHD RHOB RHOF RHOJ RHOU RHOXF1 RIF1 RIMBP2 RIN2 RIOK1 RIPPLY3 RIT2 RNASE1 RNASE4 RNF125 RNF144B RNF175 RNF187 RNF39 RNF43 RNF8 RNPC3 ROBO2 ROR2 RP2 RPL13 RPL29 RPL32 RPL6 RPL8 RPLP0 RPS15 RPS26 RPS6KA3 RPS6KA5 RPS6KB2 RPS6KC1 RRAS2 RRM2 RRP1 RRP7A RSPH1 RSPH4A RSPO1 RSPO2 RSPO3 RSU1 RTEL1 RTN1 RTN4RL1 RTP1 RUSC2 RUVBL1 RYR1 RYR2 S100A14 S100A3 S100A6 SACK1E SALL1 SAMD11 SAMD3 SAMD4A SARM1 SBDS SBF2 SBNO1 SCAMP1 SCAND3 SCARA3 SCG3 SCGB3A2 SCN11A SCN5A SCNN1A SCNN1D SCRG1 SCRIB SCUBE1 SCUBE3 SDC2 SDCBP2 SDK2 SEC22C SEC23A SEC24D SEC31B SEH1L SEMA3B SEMA3C SEMA3G SEMA5A SEMA5B SEMG1 SEPHS1 SERPINB9 SERPINE1 SERPINF1 SERPINI1 SERTAD3 SETBP1 SETD3 SEZ6 SEZ6L SF1 SFN SFRP4 SGK2 SH2D3A SH2D3C SH3GL2 SH3RF2 SHANK2 SHANK3 SHC1 SHC3 SHISA2 SHMT1 SIGLEC6 SIX3 SIX6 SKAP1 SKIL SLC10A4 SLC16A4 SLC17A6 SLC17A7 SLC18A1 SLC19A3 SLC1A1 SLC1A3 SLC1A4 SLC22A16 SLC22A2 SLC23A1 SLC25A21 SLC25A24 SLC25A26 SLC25A3 SLC29A4 SLC2A12 SLC2A14 SLC30A2 SLC30A4 SLC30A6 SLC35G2 SLC37A1 SLC38A5 SLC39A2 SLC39A3 SLC39A5 SLC39A6 SLC39A8 SLC3A2 SLC43A1 SLC44A1 SLC45A2 SLC46A1 SLC4A7 SLC4A8 SLC5A3 SLC5A8 SLC5A9 SLC60A2 SLC6A16 SLC6A6 SLC7A14 SLC7A9 SLC8A3 SLC9A7 SLC9A9 SLCO1A2 SLCO2A1 SLCO3A1 SLCO4A1 SLCO4C1 SLFN13 SLIT1 SLIT2 SLIT3 SLITRK6 SLN SLTM SLX1B SMAD2 SMAD3 SMAD6 SMARCA2 SMARCD3 SMIM43 SMN1 SMOC2 SMPDL3B SMYD2 SNAI2 SNAP23 SNAP25 SNAP91 SNAPC1 SNCB SNCG SNORC SNRPN SNX15 SNX5 SNX7 SOCS2 SOCS7 SON SORBS2 SORCS1 SORCS2 SORL1 SOS1 SOST SOSTDC1 SOX10 SOX17 SOX21 SOX3 SOX7 SOX9 SP110 SP6 SPAG1 SPAG16 SPAG6 SPAG9 SPARCL1 SPATA13 SPATS2L SPDYE1 SPG21 SPHK1 SPIB SPICE1 SPINK1 SPINK2 SPINT1 SPMIP8 SPOCK1 SPOCK2 SPON1 SPP1 SPPL2B SPR SPRY4 SPTBN1 SPTLC1 SPTLC2 SRCAP SREK1IP1 SRGAP2 SRGAP3 SRL SRP9 SRR SRRM4 SS18 SSBP2 SSPN SSR2 SST SSX5 ST3GAL1 ST6GALNAC2 ST8SIA1 ST8SIA2 ST8SIA3 ST8SIA4 STAM2 STAMBPL1 STARD4 STAT1 STAT3 STAT4 STEAP1 STEAP2 STIMATE STK17A STK32A STMN2 STMN4 STOM STON1 STX2 SUCLA2 SULF1 SUSD4 SVOPL SYCP2L SYNC SYNGR1 SYPL1 SYPL2 SYT1 SYT11 SYT15 SYT17 SYT4 SYTL2 SYTL4 TAB2 TAF13 TAF1A TAF1L TAF9 TAFA4 TAGLN TAGLN2 TAGLN3 TAL2 TAP1 TAP2 TAS2R10 TAS2R45 TASP1 TBC1D10C TBC1D17 TBC1D2 TBC1D23 TBX1 TBX2 TBX22 TBX3 TBXT TC2N TCAP TCEA1 TCEA3 TCEAL7 TCF20 TCF21 TCF7 TCOF1 TCP1 TDO2 TECRL TEK TEKT2 TENT5A TENT5B TENT5C TERF1 TERT TES TET1 TEX15 TFAP2A TFAP2B TFCP2L1 TFF3 TFPI TFPI2 TGFA TGFB1I1 TGFB3 TGFBI TGIF1 TGM1 TH THAP1 THAP7 THBS2 THBS3 THYN1 TIAM2 TIMP2 TIMP4 TINCR TIPE3 TJP2 TK2 TKTL1 TLE4 TM2D3 TM4SF1 TM4SF18 TMED10 TMEFF2 TMEM100 TMEM106C TMEM107 TMEM119 TMEM121 TMEM125 TMEM132C TMEM154 TMEM163 TMEM168 TMEM169 TMEM255A TMEM31 TMEM37 TMEM63B TMEM67 TMEM79 TMEM88 TMEM98 TMLHE TMOD1 TMOD3 TMPO TMPRSS2 TMT1A TMTC2 TMTC3 TNFAIP2 TNFAIP3 TNFAIP6 TNFRSF11A TNFRSF11B TNFRSF13C TNFRSF14 TNFRSF19 TNIK TNMD TNNC2 TNRC6A TNRC6C TOP1MT TP53 TP53I3 TPBG TPD52 TPD52L1 TPM3 TPM4 TPPP3 TPST2 TRAF3IP2 TRAF7 TRH TRIM22 TRIM23 TRIM37 TRIM47 TRIM5 TRIM6 TRIM61 TRIM9 TRNT1 TRO TRPM1 TRPM6 TRPM8 TRPV6 TSC22D1 TSGA10 TSGA10IP TSHZ1 TSHZ2 TSNAX TSNAXIP1 TSPAN12 TSPAN3 TSPOAP1 TTC21A TTC29 TTC3 TTLL3 TTLL6 TTR TTYH1 TTYH2 TUBA3E TUBA4A TUBB TUBB6 TUBG1 TVP23B TWF1 TWIST1 TXNDC5 TXNIP TXNRD2 TYR TYRP1 UBA7 UBE2D3 UBE2H UBE2I UBE2L6 UBE2V1 UBL7 UBQLN3 UBQLNL UBR3 UBXN7 UCN2 UCP3 UGP2 UGT2B7 UGT8 ULBP1 UMPS UNC13A UNC5B UNC5CL UNC5D UNC79 UNC93B1 UNG UPF2 UPK1A USF2 USP22 USP32 USP44 USP48 USP53 USP54 UTF1 UTP14A VAC14 VAPA VASH1 VASH2 VASP VAV3 VEGFA VEGFC VEGFD VGF VGLL3 VHL VIPR1 VIPR2 VMO1 VOPP1 VPS13A VPS16 VPS37D VSNL1 VWA5A VWF WASHC2A WASHC2C WDR1 WDR17 WDR31 WDR4 WDR43 WDR47 WDR72 WDR74 WDR97 WFIKKN1 WIPF1 WLS WNK1 WNT1 WNT2B WNT3A WNT4 WNT5A WNT7A WNT8A WNT8B WRNIP1 WSB1 WWTR1 XIAP XK XKR6 XRCC4 YAF2 YPEL2 YTHDC1 YWHAB YY1AP1 ZAP70 ZBTB12 ZBTB16 ZBTB20 ZC3H12B ZC3H14 ZC3HAV1 ZDHHC22 ZEB2 ZFAND6 ZFHX3 ZFHX4 ZFP2 ZFP30 ZFP64 ZFR2 ZHX1 ZIC4 ZIC5 ZKSCAN7 ZMYND10 ZNF101 ZNF121 ZNF165 ZNF182 ZNF25 ZNF280A ZNF286A ZNF287 ZNF3 ZNF322 ZNF333 ZNF346 ZNF354B ZNF385D ZNF436 ZNF440 ZNF467 ZNF488 ZNF490 ZNF493 ZNF497 ZNF503 ZNF521 ZNF525 ZNF530 ZNF565 ZNF566 ZNF567 ZNF584 ZNF585B ZNF597 ZNF599 ZNF607 ZNF611 ZNF641 ZNF644 ZNF679 ZNF703 ZNF761 ZNF92 ZNF93 ZNRD2 ZSCAN10 ZSCAN2 ZWILCH ZWINT
